Paper: PMC11876045
Gene lists read by software from the paper's tables and supplementary files (Rummagene). Names were converted to human gene symbols, whatever the organism studied; row order is not kept.

Column: fimmu-16-1503559.nxml-Table_3-Variable
Genes (13): CCL2 CCL3 TREM1 C5 VEGFA CXCL10 IL10 IL6 IL17A S100A8 IL18 CCL4 CX3CL1
